Paper: PMC7815945
Source: Rummagene, which extracts columns of genes from supplementary tables. Genes are given as human symbols even where the study used another organism, and not in the table's order.

Column: mmc2.xlsx-Heatmap_FigureS4C-Gene_name
Caption: and LCDM (EPS) cells clustered on the other side (Figure 2D; Figure S3F and **Table S2**)  Table S2. List of Genes Used to Calculate the Heatmap Shown in Figure S3F
Genes (96): ZC2HC1A, SLC1A4, RESF1, CORO7, HNRNPM, ZBTB2, HSPA8, PLXNA4, CNTFR, TPPP3, TRAK1, ELOVL2, MGAT5, COL2A1, ECPAS, ZNF732, CYRIA, HNRNPAB, CACNG4, SSB, DGKK, WLS, ZNF114, LEF1, QSER1, RSPO3, ZIC4, CRB2, PSMC2, WSCD1, BCOR, ZFHX2, ATXN7L1, BMP5, AXIN2, C2, SSUH2, SS18, RGS2, SDK2, MTUS1, DCC, BAHD1, GAS7, MEST, DCX, SIRAL1, MESD, BMP7, ZIC1, LTV1, PLCD1, TUBB3, DLL1, WNT9A, CRIP2, SEPHS1, NKD1, SERPINE2, SEC63, SHANK1, STAT2, CKB, A2M, CTTNBP2, STAG2, DNMT3A, NEFL, SLC1A2, NCALD, DCLK2, SEMA4F, APLP1, PRSS35, APC2, RCC2, INSM1, ADGRG1, RIN2, MAPK3, ISOC1, IGFBPL1, DDHD1, CABIN1, SORCS3, SLTM, CFB, CCDC93, KATNIP, POU3F2, LCA5, DTX4, SLIT1, EIF2S1, TSC22D3, ZNF516
